Paper: PMC10637810
Source: Rummagene, which extracts columns of genes from supplementary tables. Genes are given as human symbols even where the study used another organism, and not in the table's order.

Column: aging-15-205133-s003.xlsx-Supplementary_Table_8-Supplementary_Table_8_The_full_list_of_DEGs_between_Fe_cluster_A_and_B
Caption: upregulated in Fe cluster B. The full list of these DEGs were shown in **Supplementary Table 8**
Genes (164): MRC2 GALNT17 PDGFRA ADAM12 PLAGL1 RBPMS KCNMB1 POSTN TMEM119 CLU FLNA FBXO32 TAGLN GOLM1 ANPEP FBXL22 PRUNE2 HSPB1 PPP1R14A AOC3 DCN SLC22A3 MAMDC2 RASD2 ACTA1 CNN1 ACTC1 RBM38 IRAG1 PAPSS2 CYFIP2 HAND2 DLK1 TIPE3 SLC25A4 WFDC2 HEPH GJC1 MAOB CLMP HSPB7 ADCY5 CREB3L1 PYCR1 MYOM1 DES CES1 LUM TPM1 MDFI CSRP1 PTGES SYNPO2 CHRDL1 MAOA TPM2 CASQ2 ADAMTS2 CPXM1 SRPX2 FSCN1 PPP1R12B CD248 CCDC9B NPNT RBM24 ACTA2 SLC24A3 CA3 COX7A1 COL12A1 CRABP2 TPD52L1 PCP4 MYOCD FJX1 CDH3 ALDH1B1 PDLIM3 COL5A1 MEOX2 RAMP1 GFPT2 MYLK NIBAN1 LYNX1 TNFAIP6 DIRAS1 RRAD SIX2 RASSF3 PCOLCE RASL11A SBSPON HSPB8 TCEAL2 MYH11 HSPB3 ACTG2 TSPAN2 SGCA CKMT2 PLN GADD45G MYOC ASB2 HMCN2 RCN3 MXRA5 CRYAB MMP2 SORBS1 CCDC8 KCNH2 SERPINF1 IL17B LRRC17 PGM5 PI15 ITPR1 JPH2 SPEG MYL9 SERTM2 SLMAP LMO1 C11orf96 FHL1 PLIN4 SOD3 MICAL1 TMOD1 A2M SYNM EBF3 ADD3 HSPB6 POPDC2 RPE65 IGF2 MFAP2 REEP1 LIMS2 CHRDL2 HSPB2 TTYH3 LMOD1 HSD17B6 IGFBPL1 COL1A1 LOX PARM1 SH3BGR PDPN ITGB1BP2 RASL12 SEMA7A FBLN2 MXRA8 ITGA8 CAP2 RAB9B PRELP ITGA7
